Paper: PMC12214543 (part 5 of 5)
Source: Rummagene, which extracts columns of genes from supplementary tables. Genes are given as human symbols even where the study used another organism, and not in the table's order.

Column: 41598_2025_7074_MOESM1_ESM.xlsx-S7-Gene
Genes (91): ARL6IP6, ATAD1, BCL7B, BPTF, C18orf21, C1D, C1orf35, CAPG, CBX2, CCDC127, CDIPT, CPA4, CYRIB, DCTN5, DDB1, DDX10, DDX27, DDX41, DHX33, DIDO1, DPCD, EPOP, EZH2, FLYWCH1, GET3, GTF3C1, H1-0, H1-1, H1-4, HELLS, HNRNPUL2, INTS15, INTS6, IPO8, KAT8, KRT77, LEMD3, MBD1, MCM7, MED12, MGA, MSH3, NAT10, NFAT5, NOC4L, NOM1, NOP10, NOP9, NR4A1, NRF1, NUDT16, NUFIP2, NXF1, PBX1, PIN1, PRDM1, PSMD14, PSMD7, RBIS, RBM42, RBMX, RBMX2, RBX1, RNASEH2B, RRP12, SAP30L, SDAD1, SLU7, SRCAP, SUN2, TADA3, TAF5, TFIP11, TMA16, TTF1, TXNRD1, UBE2E1, UBE2T, UBE2V2, UBR5, UBTF, UTP14A, UTP23, WBP11, WIZ, XPO1, ZBTB21, ZNF148, ZNF593, ZNF687, ZSCAN26

Column: 41598_2025_7074_MOESM1_ESM.xlsx-S7-Gene_1
Genes (908): AAAS, ABHD14B, ACIN1, ACP1, ACSL3, ACTL6A, ACTR8, ACYP2, ADAR, ADNP, AHCTF1, AKAP8L, ALDOC, ALYREF, AMMECR1, ANAPC10, ANLN, ANP32A, ANP32B, ANP32E, ANXA11, ANXA5, APEX1, API5, APTX, ARB2A, ARIH1, ARNT, ARPC2, ARPC3, ASH2L, ATAD2, ATAD5, ATF1, ATP6V1C1, ATP6V1G1, AURKB, BAG1, BANP, BAZ1B, BCCIP, BHLHE40, BICRAL, BKGD, BLM, BMI1, BOD1L1, BPNT1, BRD3, BRK1, BRMS1L, BUB3, BUD23, BUD31, C19orf47, C19orf53, C1orf174, C8orf33, C8orf82, C9orf78, CBLL1, CBR1, CBX1, CBX3, CBX4, CBX5, CBX8, CCAR2, CCDC59, CCDC77, CCNH, CD2BP2, CD70, CDC27, CDC5L, CDC73, CDCA2, CDCA5, CDCA8, CDK2, CDK2AP1, CDK5, CDK7, CDK9, CDKN2AIP, CDYL, CEBPB, CELF1, CENATAC, CENPV, CFAP20, CGGBP1, CHAF1A, CHAF1B, CHD3, CHD4, CHEK1, CHLSN, CHRAC1, CHTOP, CIRBP, CMPK1, CMSS1, CNBP, CNOT11, COIL, COPS3, COPS4, COPS5, COPS6, COPS7A, COPS8, CPSF2, CPSF4, CPSF6, CPSF7, CREB5, CRIP2, CSE1L, CSNK1D, CSNK2A1, CSTF1, CSTF2, CSTF3, CTBP1, CTBP2, CTDSPL2, CUL4A, CUL4B, CWC25, CXXC1, CXXC5, DAZAP1, DCAF13, DCAF7, DCAKD, DCPS, DCUN1D1, DCUN1D5, DDX1, DDX17, DDX19A, DDX19B, DDX20, DDX23, DDX31, DDX39A, DDX39B, DDX42, DDX47, DDX5, DDX51, DDX52, DDX55, DDX56, DEF6, DEK, DHX15, DHX37, DHX40, DHX9, DIMT1, DKC1, DLST, DLX1, DMAP1, DNAJB1, DNAJB4, DNAJB6, DNAJC17, DNAJC25, DNAJC7, DNAJC8, DNAJC9, DNMT1, DNPH1, DNTTIP2, DR1, DRG1, DSN1, DUSP11, DUSP23, DUT, DYNLT1, E2F6, EBNA1BP2, EED, EEF1D, EFTUD2, EIF3L, EIF4A3, EIF6, ELAVL1, ELF1, ELF2, ELK1, EMD, EMG1, ENSA, ERCC1, ERCC3, ERGIC1, ERH, ETV3, EWSR1, EXOSC1, EXOSC10, EXOSC2, EXOSC3, EXOSC5, EXOSC7, EXOSC9, FAM32A, FAM50A, FAM76B, FANCL, FARSB, FBL, FBXL18, FBXL6, FCF1, FEN1, FGF2, FIP1L1, FLYWCH2, FOS, FOSL2, FOXC2, FOXK2, FOXL2, FTSJ3, FUBP1, FUBP3, FUS, FYTTD1, GABPA, GAR1, GATA2, GATAD1, GATAD2A, GATAD2B, GDPD3, GEMIN2, GLE1, GLYR1, GNL2, GNL3, GNL3L, GPATCH11, GPKOW, GPS1, GRB2, GRWD1, GSK3A, GSK3B, GSS, GTF2E2, GTF2F2, GTF2H2, GTF2H3, GTF2H4, GTF2I, GTF3C3, GTF3C4, GTF3C5, GTPBP4, H1-10, H1-2, H1-5, HAT1, HCFC1, HDAC1, HDAC2, HDAC3, HDGF, HDGFL3, HDIP1, HEATR1, HEATR3, HMCES, HMG20B, HMGA1, HMGB1, HMGB2, HMGB3, HMGN1, HMGN2, HMGN3, HMGN4, HNRNPA0, HNRNPA1, HNRNPA1L2, HNRNPA2B1, HNRNPA3, HNRNPAB, HNRNPC, HNRNPD, HNRNPDL, HNRNPF, HNRNPH1, HNRNPH2, HNRNPH3, HNRNPK, HNRNPL, HNRNPLL, HNRNPM, HNRNPR, HNRNPU, HP1BP3, HSPA8, HUS1, HYPK, IFI16, ILF2, IMP4, IMPA2, ING1, ISG20L2, JUNB, KAT5, KAT6B, KAT7, KCTD1, KDM1A, KDM2A, KHDRBS1, KHSRP, KIF22, KIN, KLF16, KLF3, KMT2A, KNOP1, KPNA1, KPNA2, KPNA4, KPNB1, KRI1, KRR1, LAS1L, LBR, LDB1, LEMD2, LENG8, LIG3, LIN37, LIN9, LLPH, LMNA, LMNB1, LMNB2, LRIF1, LSM2, LSM3, LSM7, LSM8, LUC7L, LUC7L2, LUC7L3, LYRM4, MACROH2A1, MAD2L1, MAD2L2, MAEA, MAFF, MAFK, MAGOH, MAK16, MAP2K6, MAPK3, MAT2A, MATR3, MAX, MBD2, MBD3, MBD4, MCM10, MCM2, MCM3, MCM4, MCM5, MCM6, MCRS1, MDC1, MEAF6, MECP2, MED14, MED18, MED25, MED7, METTL1, MFAP1, MGMT, MGST3, MKI67, MLH1, MNAT1, MORF4L1, MORF4L2, MPG, MRE11, MRGBP, MRTO4, MSH2, MSH6, MSL3, MTA2, MTA3, MTREX, MYBBP1A, MYC, MYPN, NAA40, NAA50, NABP2, NACC1, NAMPT, NANS, NAP1L4, NAV2, NAXE, NBN, NEK7, NELFB, NELFE, NFIA, NFIC, NFIL3, NFKB1, NFRKB, NFYB, NFYC, NHEJ1, NIFK, NIP7, NKRF, NLE1, NMD3, NOC3L, NOL10, NOL11, NOL8, NOLC1, NONO, NOP14, NOP16, NOP2, NOP53, NOP56, NOP58, NOSIP, NPM1, NR2C1, NR2C2, NR2F2, NR2F6, NSA2, NSFL1C, NSL1, NSMCE1, NSMCE2, NSUN5, NT5DC1, NTMT1, NUCKS1, NUCLEOLIN, NUDT21, NUF2, NUMA1, NUSAP1, NXT1, OARD1, OGG1, ORC2, ORC3, ORC4, ORC5, ORC6, OSGEP, OVCA2, PABPN1, PAK1IP1, PARP1, PAXBP1, PAXX, PBX2, PCBP1, PCGF1, PCID2, PCNA, PCNP, PCYT1A, PDCD11, PDS5A, PDXK, PELO, PGAM1, PGLS, PGP, PHF20L1, PHF21A, PHF5A, PHF6, PIN4, PITX1, PLRG1, PM20D2, PMM2, PNKP, PNN, PNO1, POLD2, POLDIP3, POLE3, POLE4, POLR1B, POLR1C, POLR1E, POLR1F, POLR2C, POLR2E, POLR2G, POLR2H, POLR2L, POM121, POP1, POP4, POP5, POP7, PPHLN1, PPIE, PPIL1, PPIL3, PPP1CB, PPP1R10, PPP1R8, PQBP1, PRIM2, PRKDC, PRMT1, PRP4K, PRPF18, PRPF19, PRPF3, PRPF31, PRPF38A, PRPF4, PRPF8, PSIP1, PSMA1, PSMA6, PSMB1, PSMB2, PSMB4, PSMB7, PSMC3IP, PSMD13, PSMD3, PSMD4, PSME2, PSME3, PSMG2, PSPC1, PTBP1, PTBP2, PTBP3, PTMA, PTMS, PTPA, PTPN2, PTTG1IP, PUF60, PURB, PWP2, PWWP2A, QKI, RAB5A, RAB8A, RACGAP1, RACK1, RAD18, RAD21, RAD23B, RAD51, RAD51AP1, RAE1, RAI1, RALY, RAN, RANBP2, RANGAP1, RAVER1, RBBP4, RBBP5, RBBP6, RBBP7, RBFOX2, RBM10, RBM14, RBM15, RBM15B, RBM17, RBM19, RBM22, RBM25, RBM26, RBM27, RBM28, RBM3, RBM34, RBM39, RBM4, RBM45, RBM4B, RBM7, RBM8A, RBMXL1, RCC1, RCL1, RCOR1, RCOR3, RDH14, RECQL, RECQL5, REPIN1, REXO4, RFC1, RFC2, RFC3, RFC4, RFC5, RIF1, RING1, RIOX2, RMI1, RMI2, RNF2, RNGTT, RNMT, RNPS1, RPA1, RPA2, RPF1, RPIA, RPL18A, RPL22, RPL27, RPL7A, RPP25, RPP30, RPP38, RPP40, RPRD1B, RPRD2, RPS19, RPUSD3, RREB1, RRP36, RRP7A, RRP9, RRS1, RSBN1L, RSL24D1, RSRC1, RTCA, RTCB, RTF2, RTRAF, RUNX1, RUNX3, RXRB, RYBP, S100A4, S100P, SAP18, SAP30, SAP30BP, SARNP, SART1, SCAF11, SEC11A, SEC13, SELENOH, SENP3, SEPHS1, SERF2, SERPINB8, SETMAR, SF1, SF3A1, SF3A2, SF3A3, SF3B1, SF3B3, SF3B4, SF3B5, SF3B6, SFPQ, SGF29, SGTA, SH3BGRL3, SHCBP1, SIN3A, SINHCAF, SIRT6, SKP1, SLC1A3, SLC3A2, SLFN5, SLX9, SMARCA1, SMARCA5, SMARCC1, SMARCD1, SMARCD3, SMC1A, SMCHD1, SMNDC1, SMPD4, SMS, SMYD3, SNAI1, SNIP1, SNRNP200, SNRNP27, SNRNP40, SNRNP70, SNRPA, SNRPA1, SNRPB, SNRPB2, SNRPC, SNRPD3, SNW1, SON, SP1, SP3, SPAST, SPC24, SPEN, SPIN1, SPRYD4, SPTY2D1, SRFBP1, SRM, SRP14, SRRM2, SRRT, SRSF1, SRSF11, SRSF2, SRSF3, SRSF4, SRSF5, SRSF6, SRSF7, SRSF9, SSB, STAMBP, STAU2, STEAP4, STEEP1, STK26, SUB1, SUGP2, SUMO3, SURF6, SUZ12, SYF2, SYMPK, SYNCRIP, TADA1, TADA2B, TAF10, TAF11, TAF15, TAF4, TAF4B, TAF6, TAF9, TAF9B, TARDBP, TAX1BP3, TBL3, TBP, TBPL1, TCEA1, TCERG1, TCOF1, TDP2, TERF2, TERF2IP, TEX10, TFAP2A, TFAP2C, TFDP1, TGIF1, THAP11, THOC1, THOC2, THOC6, THRAP3, THY1, THYN1, TIA1, TIAL1, TKT, TMEM201, TMPO, TMUB1, TNPO1, TOE1, TOP1, TOP2A, TOP2B, TOR1AIP1, TOX4, TP53BP1, TPI1, TPX2, TRA2B, TRAF4, TRIM27, TRIM28, TRIP12, TRIP13, TRIR, TRMT1L, TSLIG2, TSLIG3B, TSPYL1, TXNL4A, U2AF1, U2SURP, UBA1, UBE2E2, UBE2I, UBE2M, UBE2N, UBE2V1, UBFD1, UBLCP1, UCK2, UGDH, UHRF1, USF1, USF2, USP3, USP36, USP39, USP7, UTP11, UTP18, UTP20, UTP4, UTP6, VPS72, VRK1, WAPL, WDR13, WDR18, WDR25, WDR3, WDR33, WDR36, WDR5, WDR55, WDR5B, WTAP, XAB2, XRCC5, XRCC6, XRN2, YAF2, YBEY, YEATS2, YEATS4, YJU2, YTHDC1, YY1, ZBTB11, ZBTB24, ZC3H11A, ZC3H14, ZC3H8, ZC3HC1, ZCCHC9, ZFC3H1, ZFR, ZFX, ZKSCAN1, ZMYND11, ZMYND8, ZNF146, ZNF207, ZNF24, ZNF326, ZNF346, ZNF362, ZNF444, ZNF512, ZNF638, ZNF668, ZNF740, ZNF787, ZNHIT1, ZRANB2, ZSCAN25

Column: 41598_2025_7074_MOESM1_ESM.xlsx-S7-Gene_2
Genes (257): AFG2B, AK6, AKAP8, AMZ2, APOBEC3B, AQR, ARGLU1, ARID2, ARID4A, ASF1A, ASXL2, BACC1, BANF1, BAP1, BBX, BCL2L2, BCL7C, BCLAF1, BCOR, BMAL1, BOP1, BRD8, CCAR1, CCDC12, CCNC, CCNK, CDC40, CDCA7L, CDK8, CENPF, CHAMP1, CLOCK, CPS1, CPSF1, CREB1, CTCF, CTNNBL1, CTR9, CUL1, CWC15, DDX50, DHX36, DHX8, DPF2, DPY30, EGR1, EHMT1, ELK3, EME1, EMSY, EP400, EPC1, EYA1, FANCD2, FBXO11, FIZ1, FKBP5, FOXA1, FOXC1, FOXF2, FOXK1, FOXP1, FOXP4, FYRD1, GAPDHS, GTF2B, GTF2IRD1, GTF3C2, HCFC2, HIRA, HLTF, HMGN5, HMGXB4, HNRNPUL1, HOXC9, IK, IMP3, INO80, INO80B, INO80C, INO80E, INTS1, INTS13, INTS4, INTS5, INTS7, INTS9, IPO5, ISY1, IWS1, JUND, KANSL1, KDM1B, KDM2B, KDM5A, KIF23, KLF4, KLF5, KMT2B, KMT5A, KNL1, L3MBTL2, LEO1, LRWD1, LSM10, LSM11, LYAR, MAZ, MBNL1, MBTD1, MED1, MED10, MED11, MED15, MED16, MED17, MED19, MED21, MED22, MED23, MED27, MED28, MED29, MED30, MED31, MED4, MED6, MED8, MEF2D, MEN1, MIDEAS, MLX, MPHOSPH10, MPHOSPH8, MSL1, MTA1, MUS81, MXI1, MYADM, MYO1C, NCBP2, NCBP3, NFIB, NFYA, NMNAT1, NOL6, NOL9, NRM, NUFIP1, OGFOD3, OGT, ORC1, PAF1, PATZ1, PBRM1, PELP1, PHC2, PHC3, PHF10, PHF2, PHF20, PHF8, PKP1, PML, POGZ, POU2F1, PPP4C, PRPF6, PRR14, PUM3, RBPJ, RFX1, RFX5, RIOX1, RMP64, RPF2, RUNX2, SAFB, SAFB2, SAP130, SCAF4, SELENBP1, SENP1, SET, SETD1A, SF3B2, SIRT7, SIX2, SLC25A12, SLTM, SMARCA4, SMARCB1, SMARCC2, SMARCD2, SMARCE1, SP2, SRSF10, SSBP3, SUGP1, SUN1, TAF1, TAF13, TAF3, TAF5L, TAF6L, TAF7, TAF8, TBL1X, TBL1XR1, TBX3, TCF7L2, TEAD1, TFPT, THAP3, THOC3, THOC5, TMEM209, TPR, TRA2A, TRPS1, TRRAP, TSR1, TWIST2, U2AF2, UBN1, UBN2, URB1, URB2, USP22, UTP3, VEZF1, WDR46, WDR74, WDR76, WDR82, XPC, XRCC1, ZBTB35, ZBTB43, ZBTB7A, ZBTB9, ZC3H18, ZFP64, ZFP91, ZHX2, ZKSCAN8, ZMYM3, ZNF143, ZNF174, ZNF281, ZNF384, ZNF512B, ZNF524, ZNF579, ZNF592, ZNF639, ZNF768

Column: 41598_2025_7074_MOESM1_ESM.xlsx-S9-TFs_cofactors_DNA-capability_enhanced_by_O-GlcNAcylation
Genes (146): ACTB, ACTR5, ARGLU1, ARID2, ARID4A, ARID4B, ATF6, BAZ1A, BBX, BCLAF1, BCOR, BPTF, BRD8, C1D, CCNK, CEBPZ, CENPF, CSDE1, CTCF, CTR9, DHX36, EGR1, EHMT1, ELK3, ENY2, EPC1, EYA1, EZH2, FIZ1, FOXA1, FOXC1, FOXF2, FOXK1, FOXP1, FOXP4, GTF2B, GTF2IRD1, HCFC2, HIRA, HLTF, HMGXB4, HOXC9, INO80, INO80E, KAT2A, KAT8, KDM1B, KDM5A, KLF4, KLF5, KMT2B, L3MBTL2, LEO1, LRPPRC, MAFG, MAZ, MBD1, MED17, MED21, MED23, MED24, MEN1, MGA, MLX, MPHOSPH8, MTA1, MXI1, NFAT5, NFIB, NR3C1, NR4A1, NRF1, OGT, PAF1, PARK7, PATZ1, PBRM1, PELP1, PHF2, PHF20, PHF8, POU2F1, PRDM2, PRPF6, RBX1, RFX1, RFX2, RUNX2, S100A8, S100A9, SAFB, SAFB2, SAP130, SENP1, SETD1A, SIRT7, SIX2, SLTM, SMARCA4, SP2, SSBP3, SUPT20H, SUPT7L, TADA3, TAF1, TAF13, TAF2, TAF3, TAF5, TAF5L, TAF6L, TAF7, TBX3, TCF7L2, TEAD1, THAP3, THOC5, TPR, TRIM25, TRPS1, TRRAP, TTF1, TWIST2, TXLNG, UBTF, VEZF1, WIZ, ZBTB21, ZBTB35, ZBTB43, ZBTB7A, ZFP64, ZFP91, ZKSCAN8, ZNF143, ZNF174, ZNF281, ZNF384, ZNF512B, ZNF524, ZNF579, ZNF592, ZNF639, ZNF687, ZNF768, ZSCAN26

Column: 41598_2025_7074_MOESM1_ESM.xlsx-S10-Gene
Genes (20): TAF1, TAF10, TAF11, TAF12, TAF13, TAF15, TAF2, TAF3, TAF4, TAF4B, TAF5, TAF5L, TAF6, TAF6L, TAF7, TAF8, TAF9, TAF9B, TBP, TBPL1
